Paper: PMC6463669
Source: Rummagene, which extracts columns of genes from supplementary tables. Genes are given as human symbols even where the study used another organism, and not in the table's order.

Column: 13046_2019_1114_MOESM4_ESM.docx-0-Supplementary_Table_S1_List_of_genes_differentially_expressed_in_MKN-45_cells_after_C12orf59_knockdown_using_a_Human_Tumor_Metastasis_Real-time_PCR_Array
Caption: regulated by C12orf59 in promoting GC cells invasion and/or metastasis, mRNA expression profiles of MKN-**4**  Table S1. List of genes differentially expressed in MKN-45 cells after C12orf59 knockdown using a Human Tumor Metastasis Real-time PCR Array. (DOCX 24 kb)
Genes (89): SSTR2 MGAT5 PNN NF2 PTEN MMP3 MMP10 MTA1 CTSL CTNNA1 SMAD4 HPRT1 TIMP3 HGF TRPM1 BRMS1 IL18 FGFR4 RPLP0 SERPINE1 FXYD5 CTSK CCL7 MMP13 SYK CST7 MMP9 MMP2 GAPDH CHD4 FLT4 MTSS1 TNFSF10 CD44 NR4A3 FAT1 FN1 MYCL CDH6 TP53 SMAD2 TIMP2 RPSA CDH11 ETV4 RB1 HRAS ITGB3 METAP2 SET TSHR TCF20 IGF1 KISS1 APC CXCR2 CD82 MMP7 COL4A2 CDKN2A ACTB KRAS TIMP4 MYC TGFB1 KISS1R MCAM GNRH1 HTATIP2 IL1B NME4 SRC CXCL12 PLAUR MDM2 VEGFA CTBP1 MMP11 MET CDH1 CXCR4 HPSE DENR EWSR1 RORB ITGA7 EPHB2 B2M NME1
